Paper: PMC12888629
Source: Rummagene, which extracts columns of genes from supplementary tables. Genes are given as human symbols even where the study used another organism, and not in the table's order.

Column: 12974_2025_3684_MOESM1_ESM.docx-0-Gene_symbol
Genes (6): GAPDH, HMGB1, POT1, TERF1, TINF2, TPP1
